Paper: PMC3965477
Source: Rummagene, which extracts columns of genes from supplementary tables. Genes are given as human symbols even where the study used another organism, and not in the table's order.

Column: pone.0092861.s004.doc-0-Unnamed_0
Caption: purchased from FASMAC Co., Ltd. (Atsugi, Japan) and the oligonucleotide sequences are shown in **Table S1**  Oligonucleotide primers used for real-time PCR of APOBEC3 and control. A real-time PCR assay was performed for APOBEC3 and control genes (Gene symbol) using each of forward primer (S) and reverse primer (AS) sets.(DOC)  Click here for additional data file
Genes (8): APOBEC3A APOBEC3B APOBEC3C APOBEC3D APOBEC3F APOBEC3G APOBEC3H GAPDH
